Paper: PMC3962550
Gene lists read by software from the paper's tables and supplementary files (Rummagene). Names were converted to human gene symbols, whatever the organism studied; row order is not kept.

Column: v1.xml-Table_I-Unnamed_0
Genes (6): AR BTC EGF EPGN EREG HBEGF
